Paper: PMC4921112
Gene lists read by software from the paper's tables and supplementary files (Rummagene). Names were converted to human gene symbols, whatever the organism studied; row order is not kept.

Column: 10646_2016_1671_MOESM1_ESM.docx-0-Site; 10646_2016_1671_MOESM1_ESM.docx-2-Unnamed_0
Caption: Supplementary material 1 (DOCX 1137 kb)
Genes (11): ATP5PF, DIO2, DIO3, F10, F2, F3, F5, F7, F8, F9, SLC10A4

Column: 10646_2016_1671_MOESM1_ESM.docx-1-Unnamed_0
Caption: Supplementary material 1 (DOCX 1137 kb)
Genes (8): ATP5PF, DIO2, DIO3, F10, F2, F3, F5, F8
